Gene lists read by software from the paper's tables and supplementary files (Rummagene). Names were converted to human gene symbols, whatever the organism studied; row order is not kept.

Genes (10): ACO2 COL2A1 F2 FAS GAPDH HK1 JUP STX18 USE1 VAMP7
Column: ADVS-11-2410585-s001.docx-2-Gene

Genes (9): ACO2 COL2A1 F2 FAS HK1 JUP STX18 USE1 VAMP7
Column: ADVS-11-2410585-s002.xlsx-Figure4-Unnamed_1

Paper: PMC11672290
